Paper: PMC12233016
Gene lists read by software from the paper's tables and supplementary files (Rummagene). Names were converted to human gene symbols, whatever the organism studied; row order is not kept.

Column: v1.xml-Table_1-Function
Genes (38): IFI16 MATR3 CNOT1 HNRNPM XPO1 FKBP3 PRC1 HSF1 BRD4 XPC HMGB2 HMGN2 CHD4 DKC1 UBQLN1 PYHIN1 LRRK2 TRAF3 NOP56 HNRNPA2B1 LOXL2 JUN KDM1A FOXO1 HNRNPU SOX2 ALK METTL14 EIF6 APP H3-4 BMI1 MRE11 RRP1B SYK DDX1 TRAF6 TICAM1
